Gene lists read by software from the paper's tables and supplementary files (Rummagene). Names were converted to human gene symbols, whatever the organism studied; row order is not kept.

Genes (13): PRR19 CHRNE SYNE4 PRSS50 KLK11 CCL11 FUT1 GGT6 TINCR NDUFB7 PIANP OR4Q3 FFAR3
Column: v1.xml-Table_7-Gene

Paper: PMC3532851
